Paper: PMC7315851
Gene lists read by software from the paper's tables and supplementary files (Rummagene). Names were converted to human gene symbols, whatever the organism studied; row order is not kept.

Column: pr0c00280_si_003.xlsx-Proteins-Gene_Symbol
Genes (291): KLK10 TPM4 PRDX6 FABP5 TPT1 PKP1 SH3BGRL3 NPM1 MYO7A PRSS27 CD44 ANXA2 CUTA KLK5 DAG1 SERPINB5 SERPINB3 ORM2 PTN PRSS1 TTR NUCB1 B4GALT1 CSTA SH3BGRL UQCRH HMGN1 TPPP3 H2AC25 RNASE4 TXNDC17 ATP5IF1 SSBP1 IVL PGK1 PRR4 COL6A1 HTN1 S100A11 RPS18 AHNAK SPRR3 RPL35 KRT19 SUB1 B2M AHNAK2 GPCPD1 MYL6 LGALS3 RPL28 TMPRSS11D CSTB DSP LCN1 KRT4 HSPA5 RPS10 AZGP1 RPS15 MSN SFN MCFD2 CAPG PLA2G2A PRSS8 ACTN1 PPIB CLCA4 LRG1 RPL24 ACTG2 KRT6A SAA1 CCL28 AGA RPS7 CD59 LSM4 BPIFB2 HMGB1 YBX1 FAM3D CP AMY2B MDK DSG3 FLG2 ANXA8L1 RPL10A HMGN4 MUC5B S100A14 RPS13 ATP6AP1 CRISP3 MUC7 ARPC5L LYPD3 CXCL17 GSN CALML3 TONSL IFFO2 S100A7 TAGLN2 FLG RNASET2 S100A9 SERPINA1 KLK7 RPS8 LPO ENO1 SMR3B CST4 BTF3 CAST CDH1 NUCKS1 ENDOU DBI CTSG ERP29 FGA TPI1 DMKN AZU1 SOD1 CYCS RPLP1 CRABP2 BTF3L4 KLK13 LIG4 CD14 HPX PRDX4 RAN CFHR1 SPINK5 RPL36 CTSD HSPA8 LGALS3BP TIMP1 PDAP1 EZR SERPINC1 PLBD1 PAM ELANE GAPDH HNRNPK PLIN3 RPS24 ABRACL CRYAB H2BC18 TF CRNN C19orf33 BPIFA2 TACSTD2 ACTG1 FGB CLU NPC2 DLD SNAP23 PRB2 APOA2 RPL14 HMGN3 CST3 GSTP1 RPS25 DMBT1 ECM1 FOLR1 H1-3 DSG1 SH3BGRL2 PPL PIGR CA6 LDHA CSE1L A1BG GPX3 C6orf58 NCOA2 CEACAM6 CAPNS1 CST2 RNASE7 CREG1 ACTBL2 SFRP1 LCN2 PPIF H1-0 TPM3 MED7 HDGF APOE RPS5 TXN LTF COX5A HTN3 TCN1 RNASE1 KLK6 CST5 ALDOA TGM3 ZG16B P4HB RPL31 ANG SCEL LYZ H2AC20 SAA2 CEACAM5 S100A8 FTL CPE SOD3 RPLP2 S100A16 CASP14 MPO MIF ALB S100A10 VSIG10L APOH ANXA1 APOA1 PEBP1 UBA52 PRKCSH CTSB SPRR2D ANXA4 HMGN2 TMPO TXN2 ORM1 ERP44 PPIA VIM QSOX1 MSLN MGP HBB GOLM1 GLTP KLK1 SERPINB1 RPL23 SLPI GNAS MDH2 CHAD RPL4 KLK11 PFN1 CALU RPL18 S100A12 RPS19 NACA BPIFB1 SBSN IL1RN CST1 CFL1 NUCB2 CFH TPD52 PSMB1 FAM3B HSPB1 TMPRSS11E PIP AGR2 RPL27 DSC2

Column: pr0c00280_si_004.xlsx-Proteins-Gene_Symbol
Genes (361): GLTP TXNDC5 PLIN3 IDH1 ANG SPRR3 FOLR2 PSME2 STIP1 PER2 SUMF2 DSG3 H2AC20 LACRT NUCB1 COL6A1 DNAJB1 PRDX1 C1R CAPNS1 STATH CSTA TPM4 RARRES1 CEACAM5 PRSS27 AMBP CD44 EVPL C6 SUB1 TMPO MUC5B COX5A P4HB CTSD CNPY2 SPARCL1 CA6 RPL24 TMSB10 HSPA2 APOA4 TNFSF13 H2AC25 AGR2 HNRNPK CAST RNASE1 CMPK1 SPRR2D S100A14 AMY2B YWHAE RPL10A CFH CST2 FGG HBB CUTA ANXA5 TPD52 ANXA6 LTF GNPTG ACTG1 RPS12 APOC3 PARK7 ALDOC NPC2 RAN KRTDAP PEBP1 FOLR1 TKT APOE NDUFA8 MUC7 ACTG2 SOD1 CRYAB HRG PDCD5 SPTAN1 TPT1 TPPP3 CD59 MYH9 TXNDC17 NHERF1 NUCB2 KRT79 GLUL CASP14 MYL6 CDH1 ANXA4 LCN1 PTN LPO ECM1 KLK7 LYZ VASP RPL27 CST3 NCCRP1 TIMP1 SERPINC1 CD14 SCGB1D2 FURIN TACSTD2 MSLN LSM4 S100A10 MIF DSC3 HMGN2 CCL28 PFN1 F2 SDF4 PRSS1 DSC2 CSTB ENDOU HSPA5 EIF5AL1 BPIFB2 DMBT1 SCGB2A1 PIP CP TTR CALR CLCA4 TPM3 AHNAK HP FGA PLG ACTB CAMP ATP6AP1 SOD3 BANF1 FAM3B FBXO38 NIT2 SPRR1B ERP29 SCGB3A1 APOH APOC1 CALU TPI1 ZG16B APOA1 VTN SERPINB5 SMR3B ITIH4 PSAP HMGN1 SCGB1A1 FABP5 CST4 RNASET2 AKR1A1 CHAD GOLM1 SAA2 CAPG SAA1 AK2 CFHR1 SH3BGRL3 SPINT1 ARHGDIA PGLYRP1 QSOX1 SBSN RPS25 LRG1 ALDOA CORO1A AZU1 CST5 ABRACL LRRFIP2 KLK6 GAPDH SYNE2 PRB2 AZGP1 DAG1 LCN2 SERPINF1 EZR CARHSP1 ALB FLG2 ANXA3 B2M PGK1 SERPINB1 RETN PRTN3 FCGR3B CYCS MPO HERC2 KNG1 YBX1 MDH2 GDI2 IGFBP7 HMGN3 PRSS8 TCN1 RCN1 SERPINF2 ERP44 EDF1 HMGN4 HPR PPL ANXA1 RPLP1 PEA15 CRABP2 PYCARD YWHAZ TMPRSS11E CHMP4B MACF1 PIGR CLU A1BG HEBP2 TGM3 HLA-B SCEL SERPINB3 RAB7A SFRP1 BPIFA2 MCFD2 RAD23B CFB RNASE4 VIM RPLP2 TMSB4X PPIA LMNA FGB SERPING1 PPIB SFN CALML3 ORM1 SPINK5 HSPB1 HSBP1 RPS5 ANXA2 MDK ACTN1 H2BC18 CTSB LYPD3 TAGLN2 CRP SFPQ PSME1 HPX GSTP1 IL1RN CRNN PRDX5 DBI SERPINA3 S100A7 MANSC1 NACA KLK13 BTF3 TXN ORM2 NDRG1 SH3BGRL KLK12 RPL18 IVL HLA-C APOA2 CTSG GSN PRDX6 SRP14 C6orf58 VSIG10L HTN1 ELANE EEF1A1 TF S100A9 PRDX4 RPL38 OAF FAM3D FLG GPC1 PKM PRDX2 CEACAM6 RPL28 ENO1 CRIP2 SLPI MUC1 KLK10 TALDO1 LGALS3BP AK1 PDIA6 B4GALT1 BRCA2 DSG1 BPIFB1 SAA4 CRISP3 KLK1 SERPINB4 KLK11 HOPX FTL PDIA3 RAP1B LRRC26 CSE1L ANXA8L1 TMPRSS11D C3 LGALS3 CAPZA2 PRR4 PSMB1 UBA52 SERPINA1 ATP6V1E1 DNAJB9 CST1 S100A12 S100A8 DEFB1 CFL1 CPE

Column: pr0c00280_si_005.xlsx-Proteins-Gene_Symbol
Genes (515): PI3 RETN KRT1 CALR CD14 KRT4 RNASET2 FGB ALB PDCD5 KRT17 CANT1 S100A7 ALDH1A1 PRSS8 YWHAZ LDHAL6B C3 ATP5F1A ECHS1 COL6A1 RPL4 CPPED1 RAB2B PNP SOD3 SUMF2 SPTAN1 HSPE1 GOT2 PPA1 CST3 GIPC1 NCCRP1 HMGN4 SLC4A8 DDT UBA52 RPLP2 CEACAM6 IL36A HMGN3 LGALS3 SPIRE2 PEBP1 RPL10A AMY2B SERPING1 GAPDH HNRNPU S100A10 IL36RN GPX3 GOT1 RPS25 MUC1 PSMB1 FIS1 C1orf116 CEACAM1 ICAM1 CD44 RAD23B NIPSNAP3A AIF1L TRIM29 SRSF3 EEF1B2 SPINK5 ACTG1 CSTA LTF HTN1 HSPD1 TTR ENSA QSOX1 ANXA3 CAST BPIFB1 GRB2 TMPO EZR CAPN1 CA1 RHOA TMPRSS11D SSBP1 FKBP1A GSTO1 ZG16B APP H1-5 GDI2 TPM4 TGM3 YWHAE TPI1 TMEM40 TF KRT6A PRTN3 RBP4 SCEL SCGB1D2 HPX HSPA9 HNRNPD CLTB FABP5 H1-0 VTN CRNN MYL6 DBI SCGB1A1 CLCA4 F3 TALDO1 KLK5 S100A11 ANXA1 CHMP4B VASN MCFD2 PGD AK2 HPR SUB1 ARPC4 PARK7 GGCT LY6G6C CALML5 DMBT1 CFL1 A1BG CTSD KLK14 CUTA EPS8L1 P4HB ACTB SERPINB3 CHI3L2 SERPINB5 LYPD3 TMEM132A ACTN4 CD55 PEBP4 PPIA GSN TIMP1 COX5A SRSF2 ANXA8L1 LRG1 TKT ATP5F1D KRT16 ARG1 ITIH4 RAB7A LCN2 KLK8 CDA TPD52 DNAJA2 EIF2S1 DLD MIF CA6 SRSF1 DSC2 TXNL1 SPARCL1 ALDOA SAA1 PSMA1 PTGDS DSG3 ULBP2 FUS ELANE SNRPF CAPNS1 TACSTD2 HLA-C HBD ARPC5L CP TPT1 S100A9 PRKCSH RPS12 LCN1 DMKN PRDX6 MUC21 APOD TAGLN2 GOLM1 BANF1 PKP1 SSH2 PLEC ATP5F1B CTSG FLNA KLK6 ECM1 CX3CL1 CARD18 SERPINC1 HRG SERPINB8 PAM SH3BGRL2 MUC7 TXNDC17 LMNB1 RNASE7 KLK10 S100A7A MUC5B CTSH GNAS NUCB1 LYPD5 ACTA1 KRT2 ALDOC H2AC25 ENDOU FLG VCL CRYAB TOLLIP HMGA1 FAM3D PRNP VCP TMPRSS11E TMSB4X VSIG10L HMGN1 AZU1 WFDC2 NQO2 CSTB RAB11FIP1 H2BC18 SET UQCRH GSTP1 KLK7 EVPL CTSB PDIA4 NUCB2 ACTBL2 SERPINA1 ARPC5 SMR3B KRT13 SPRR2D PGLYRP1 GSR ORM1 TMOD3 HBB MMP8 LDHB AMBP HOPX SPRR1B TMPRSS11A LRRD1 S100A14 KRTDAP MSLN CRP YWHAB HSPA4 HSP90B1 IGFBP7 CAT LPO MPO TXNDC5 SFRP1 S100A8 PODXL FGA C6orf132 TMPRSS11B CLU CS DSC3 HNRNPK NSFL1C AGA RAB11A HLA-A CHP1 CTSS RCN1 ENDOD1 PRR4 PSMA3 S100A6 CTSZ CAPG SERPINB12 IQGAP1 CST4 SBSN S100A16 RPLP1 HMGB1 LDHA TPD52L1 BAG3 PTMA KATNBL1 CALU CRISP3 MYH9 SOD1 MSN F11R CFB KRT6B HEBP2 PIGR MGP MDH2 CFHR1 ENO1 S100A12 NPEPPS KLK1 PDIA3 TGM1 PLS3 RPL12 PSMA2 SERPINB13 TPPP3 SH3BGRL CES2 F2 FOLR2 EIF6 KRT5 CFH SERPINB9 SERPINB4 ALDH7A1 CDH1 A2ML1 RAB14 SNCG CFI BPIFB2 RPS5 KLK13 FAM3B CAPZB SYNE2 CTSA KLK11 PSAP PGK1 PSMB2 TXN CD177 SERPINB2 SERPINA3 HTRA1 CPA4 LAD1 PIP TBCA CREG1 ALDH3A1 APOA2 ADH7 AHNAK SERPINB1 CRABP2 RNASE1 CADM4 TPD52L2 PRDX1 TPM3 HSPA2 PPL TCN1 H1-4 PRSS27 DSG1 TMSB10 CAPZA1 HDGF SFN CPE CLIC1 CASP14 HSPA5 HSBP1 LGALS3BP NME1 MANSC1 DSP RPGRIP1 PRDX2 EIF5A DNAJB6 FGG MANF C2 KRT14 SIRPA SAA2 GSS S100A2 CYCS ANXA2 B2M PLBD1 PPT1 CAP1 IL18 H2AC20 TIMP2 HP AZGP1 EDF1 AHCY ALDH9A1 NUDT5 CD59 C1QBP TXN2 KNG1 HPRT1 PPIB GCSH PLG HMGN2 KRT19 CFHR2 HSPB1 THBS1 PSMA7 C1R FOLR1 KRT10 SPINT1 GGH LAMP2 LYZ BKGD IVL ZNF185 PRSS1 SPRR3 ORM2 DAG1 ACP3 ATP6AP1 PKM GM2A METAP2 NPC2 ERP29 IL1RN IL36G GPR37 YBX1 MDH1 CTSC SH3BGRL3 APOA1 CEACAM5 VIM NACA DNAJB1 FLNB PLIN3 BTF3 PSMB6 HSPA8 VAPA SLPI NHERF1 MMP7 CST1 PFN1 APOH GSTM4 CCT8 FTH1 SERPINB6 PDIA6 CTTN PSMB3 RARRES1 GLUL LMNA CALML3 TP53I3 ADK
